Paper: PMC9719157
Gene lists read by software from the paper's tables and supplementary files (Rummagene). Names were converted to human gene symbols, whatever the organism studied; row order is not kept.

Column: 12885_2022_Article_10360.nxml--Genes; 12885_2022_Article_10360.pdf-4-Genes
Caption: Detailed information about the selected SNPs in miR-17-9**2**  Detailed information of the selected SNPsTHSD4INSRTGFBR3SSH1TACC2CX3CL1
Genes (6): CX3CL1, INSR, SSH1, TACC2, TGFBR3, THSD4
